Gene lists read by software from the paper's tables and supplementary files (Rummagene). Names were converted to human gene symbols, whatever the organism studied; row order is not kept.

Genes (140): ACIN1, ACTB, ACTN4, AHNAK, AIMP1, ALYREF, APRT, BOP1, CALM2, CBX3, CFL1, CLIC1, CNBP, CSF2RB, DARS1, DDA1, DDX24, DHX9, DKC1, DLST, DPF2, DSTN, DYNC1I2, EIF2S1, EIF3B, EIF3H, EIF3M, EIF4A3, EIF4B, EIF4H, ERH, EXOSC3, FAM120A, FLNA, FMR1, FXR1, G6PD, GTF2F1, H1-0, H1-10, H1-2, H1-4, HMOX2, HNRNPA2B1, HNRNPC, HNRNPF, HNRNPH1, HNRNPH3, HNRNPK, HNRNPM, HRNR, HSPA8, HTATSF1, IFI16, IGBP1, IGF2BP1, IGF2BP3, LAMB1, LMNB1, LSM3, LSM5, LSM8, LSR, MAGOHB, MCM3, MRPS16, MRPS17, MRPS33, MYH14, MYH9, MYL6, NHP2, NUCLEOLIN, OMA1, PA2G4, PABPC1, PABPN1, PDCD11, PDIA3, PRP4K, PSMA3, PTBP1, PUF60, PYM1, RACK1, RAN, RBBP4, RCOR1, RPL13, RPL3, RPL7, RPL7A, RPLP0, RPS11, RPS13, RPS2, RPS20, RPS21, RPS24, RPS3, RPS3A, RPS5, RPS9, RRBP1, RRS1, SART1, SF1, SLTM, SMARCA4, SNRPA, SNRPD3, SNRPF, SNU13, SNW1, SP100, SP110, SPCS2, SRP14, SRP19, SRSF3, SS18, SSRP1, SYNCRIP, TAF15, TGM2, THAP12, TIA1, TIMM8B, TOMM22, TPM3, TRA2A, TXN, U2AF1, U2AF2, U2SURP, UTS2, WDR90, YBX1, YBX3, ZFR
Column: 13046_2025_3462_MOESM1_ESM.xlsx-Supplementary_Table_S7-Unnamed_3

Paper: PMC12239447
